Gene lists read by software from the paper's tables and supplementary files (Rummagene). Names were converted to human gene symbols, whatever the organism studied; row order is not kept.

Genes (662): ERP27, HTR4, ANGPT2, RP1, OR52E4, LRRC39, MYBPC2, FAM3D, UBASH3A, MYZAP, KCND2, ECSCR, ESF1, GUCY1A2, BPIFB4, RHCG, ERVV-2, TREH, ADGRG4, SLC22A13, RET, FREM3, MAFB, MALL, PCDHGB3, OR2L8, EFHB, KIAA1210, PCK1, MUC5B, CA4, SLA2, PDE7B, GAPDHS, SFTPA1, MAGED4, GSTT2B, RAD51AP2, KCNN4, CYP2A6, CD1E, GRB7, PAGE3, PTCHD4, HIF3A, FMO4, NDST3, KRT14, IL36R, TRIM63, ATP1A2, SLC5A8, MSMB, TNFRSF10C, NKPD1, PRSS37, IFITM5, SLITRK6, LRRC14B, C10orf105, VWA3B, BEND2, ATP10B, ACY1, SPINK7, IL1R2, GPR62, DKK2, SERPINB7, HBB, ITGBL1, P2RY13, KCNQ4, SLC26A5, SIK1, POU3F1, CHRM4, PLEKHD1, FSCN2, HSH2D, PKP1, HR, NKG7, HESX1, ADIG, TLR1, GALNTL5, FAIM2, PLCH2, CD5, FAM221B, PLET1, FNDC7, SPTA1, CHMP4A, CPXM2, KRT79, ITIH4, CT45A5, LIX1, RDH8, LYPD3, SUSD2, TDRD9, PDF, OVCH2, TTC29, JMJD7, CALR3, HPCA, ZNF99, CYYR1, REC114, TMIGD3, RFTN2, NLRP3, SLC30A10, KLK8, HTN1, CFAP107, S100A14, CHD1L, PRH1, THBS2, LINGO4, CELA2B, CD48, TCEAL5, CASP5, PIK3C2G, PCSK9, A1BG, SCGN, PLXNB3, CRYGD, KRT19, ERBB3, C6orf163, CPLX2, PRPH2, TMEM81, TMIE, SYNDIG1, VIT, OR7A5, OR6C2, PATE2, TUBA3E, ASIC3, DYSF, ZC3H12D, AGMAT, LMOD3, ZNF521, CFAP99, CCRL2, CSAG1, ABCG5, PADI1, PRSS57, ZNF177, NAT2, RASD2, IGFBP1, TNNI3K, PTPRQ, TSPAN1, RGCC, OR2A1, CFAP77, ARG1, AKR1B10, ARX, GBA3, OLFM3, GZMB, CLEC3A, OMG, RNF113B, B3GNT8, SLC28A2, SYNGR4, TFF3, RGS6, POU5F1, MRPS24, ABHD14A-ACY1, CCIN, KLKB1, GAD2, ENPEP, VCX3A, PVALB, LRFN2, PCDH8, SMC1B, P2RY2, HHLA2, FCAMR, IL2RB, ASCL1, GOLGA6L2, MYCBPAP, ADGRL4, HSD11B1, CCDC160, CEACAM5, ANKRD30A, C7, POU4F3, PDZD9, IL33, SYT15, CLDN3, TMEM72, SCNN1G, GHRHR, ESR2, NHERF4, GRHL3, SMIM43, SPN, CASS4, PGLYRP4, LHFPL1, C17orf78, SCNN1D, HNRNPCL1, TAS2R46, ANKRD53, TRPM1, GREM2, TDRD10, C6orf15, TEX26, SIX6, IL2RA, MYT1L, CLMB, PERM1, VCX2, CTSW, NALCN, IL6, ARL13A, CIMIP2B, SHD, ADGRF5, CYSLTR2, CHRDL1, CATSPERB, BCL2L14, TPTE2, PAX4, ARMC12, LILRB1, KCNK10, TLCD3B, SYT8, KRT2, HOATZ, CD8B, GRAP, MORC1, NXPE4, TNNC1, FAAH2, WNT2, ACSM2A, CAMK2A, COMP, IL40, PRDM7, ALX3, ALDH8A1, SACK1C, TRPV6, ENDOU, CHI3L1, NPAS4, PSG6, GLRA1, PLCXD3, HCN4, AKR7A3, CNTN3, H4C13, PRSS56, CALCR, SPINK4, ZIM2, AGBL4, CHST8, C11orf42, COX20, SERPINB13, MOV10L1, FAM229A, KLRC2, TUBB8, CLDN4, PLSCR3, MYADML2, CNTF, GUCA1B, DAND5, HMGB4, ADAM7, RGS8, ANKRD30BL, OR3A1, CPZ, EPHB6, ADORA2A, SLC36A3, SPMAP2L, APOBR, CYP26C1, MRAP, GABRB2, SRD5A2, RUMY3, MMP3, LYPD2, CD27, CHRM5, CALML4, UBL4B, CCL1, SLC22A9, APCDD1, TMC3, OR52D1, DEFB126, CCL3L1, RNF103-CHMP3, PRSS8, PAX2, SLC3A1, LY96, LILRB3, KDR, ITIH2, ZNF366, SCNN1B, SLC30A2, A2M, FAM13C, EPHA6, CCL4, HPD, LCN2, TMEM132C, MSANTD1, KRT222, CBY2, NTN5, MYLK4, REP15, PRELP, RSPH10B2, ISLR, FABP2, SLC5A5, CAPN9, LAMP3, GDF10, OR13A1, OLFM4, KCNH6, CLNK, NXNL2, PAX5, SFTPA2, XKR4, MFRP, C4B, CCDC183, MYL10, TNNC2, IFITM10, SETSIP, GPR19, TJP3, FRMD7, APOD, KRT31, NR0B1, IER5L, CDH1, NEU4, TGM7, LRRC2, LEFTY1, IL36G, KPNA7, MYBPH, NOX1, TBR1, AKNAD1, LRCOL1, HHEX, GCSAML, POLR2J2, SRMS, A2ML1, ADGRF1, GPR34, GPR17, IGSF5, SERPINB2, VWA3A, GIMAP1, SEMA4A, ATP6V0D2, C1orf167, PDE6A, TMCO5A, TMEM207, ADAM20, CRYBB3, TULP2, CDC42EP2, CLDN2, GABRA4, GFY, UPK1A, ACKR1, KRT86, OAZ3, DMBT1, PADI2, TCP10L, ZP4, EPHA10, PTGER3, FCRL6, OR1L8, ACSM5, BTBD8, MYRIP, TDRD6, LBP, ZNF729, SLC26A8, SLCO2B1, ENTPD3, OR51B4, GUCY2C, RAG2, TAC1, GSDMA, CPA1, KCNQ1, EPGN, HHLA1, CLDN20, ALDOB, MSH4, SPNS3, GCK, KRT6A, ACTR3C, LGR6, AREG, PCSK1, EPX, MRO, SPTSSB, MPP4, CSF1R, RBM46, WFDC5, INSL6, TAF1L, THEMIS, GRM6, SH3BGR, ERICH2, RGPD5, NEUROD1, MYO18B, C11orf21, MS4A1, VIP, METTL24, TKTL1, SLC39A12, ENDOG, CXCL9, SPINK2, SPMIP9, TRIM72, MYH7, TNR, ZFP2, ADAMTS2, TMEM132E, PIK3R2, STAB1, CHST1, IL37, LOXL1, SULT1C4, KRT83, PIWIL2, EPHX3, ACAN, CTRC, P2RX6, KLK6, FAM131C, KRT5, CCER2, UTS2R, TMPRSS3, KCNE5, FGD2, UCN, GJB7, MLC1, DOK5, UTS2B, AJAP1, ATP13A4, CRABP1, OR2AG1, ASCL2, NEK5, CCL20, CCDC177, CRLS1, SLC22A2, CGB5, TMEM238, FPR1, POTEI, TRIM43, KRTAP5-1, EXOC3L2, CYP19A1, SLC13A1, LYPD8, SYCP2, PRICKLE4, IHH, ARHGAP40, SCN10A, CD300C, CGB8, UNCX, KCNJ13, TMEM229A, SPDYE5, NPIPB3, ALOX15B, CDKL3, BCL2L15, RAD21L1, BTNL8, RNASE6, ZNF469, FABP6, NPPB, CCDC122, SHH, PTGER1, ALOX5AP, CDA, RNF17, CES4A, PARP15, GLP2R, FCGR1A, PROKR1, KRT13, BRINP1, CCDC158, CHRD, H2BC14, ATP12A, OR51M1, PRRT4, FMO2, KRTAP11-1, CCDC63, PRND, DACH2, CDX1, TIMM23B, OR8G5, FRMD3, PDGFRB, SLC6A2, GRIA3, SERPINB5, SMOC2, NPBWR1, RGSL1, ITGB1BP2, RLN1, CD40, EPO, TMPRSS12, LMOD2, CLEC4F, DLEU7, GPRIN2, ZNF763, APBB1IP, SCTR, GDPD2, ACRBP, PIGR, DPYS, KRT75, SACK1E, MMP7, MYOT, GDPD3, EPN3, DPEP2, FCN3, GPR45, MMP28, OR52I2, LCK, A1CF, HLA-DMB, CXorf58, MT1G, SLC7A9, UPK1B, ARL14, ZAP70, PLA2G2D, OR56A4, LRRC32, MAL2, TRPV5, FGL2, FCGR2A, OR2AE1, TRPM3, ARHGAP6, CABP5, EFS, CPA2, GJD3, FLRT1, IGFL1, CHRNA1, BMP3, RGS7BP, SLC12A8, SCGB3A2, S100B, OR2A2, FUT6, SPINK6, CHIA, ZNF683
Column: 41419_2019_1946_MOESM1_ESM.xlsx-934_genes-UniqueID
Caption: We next analysed how ZNF52**1**  Supplemental Table 1-3

Genes (628): APOD, SAXO1, CPZ, STOML3, SETSIP, CR1, KRT40, DEFB126, LRRC46, C16orf89, TAS1R3, MYOCD, SLC10A6, SOWAHB, TAGAP, CITED1, ITGBL1, GRIN3B, APCDD1, TMEM191C, FZD9, YJEFN3, ANKRD53, HS3ST5, UBASH3A, PNOC, OMG, CT45A1, LILRB4, OR7A17, LSP1, ACKR2, NOS3, AGBL4, TMPRSS13, MYOM2, PI15, DACH2, CACNA1S, HSH2D, MPEG1, CFAP52, PAX1, TMEM240, FGF11, KRT3, CARNS1, SLC38A3, PGR, VIL1, CPO, PLEKHD1, DMPK, ACKR1, ATP4B, RGS1, HP, TSPO2, OR1J2, MYOM1, TH, RARRES1, GPR12, CASR, GJB7, PEBP4, CHMP4A, CPA1, OR8B8, KRT5, FDXACB1, IFNL3, ARHGEF35, LGALS4, CTSW, HAMP, LRCOL1, KRT14, MIA, SMPX, CDHR4, CCL25, H3C8, MBP, XAGE3, LIME1, ACSM6, CSTA, CPT1B, CIDEA, CCL11, TMEM150B, HNMT, NPIPB4, FMO4, DRD1, GFRAL, CCR2, GABRG1, GDPD2, ECEL1, SLA, TMPRSS3, SLC16A11, VAMP1, LMX1A, ZNF709, LGI4, OR51M1, FTHL17, TNFRSF10C, CDH17, ADRA2B, ARMC12, OR52E4, NKPD1, HNF1B, ADGRF5, FABP2, GUCY2F, CHST13, IL5RA, NLRP10, ITGAM, MEIOB, PIK3R2, SLC13A3, SUMO4, GPRIN2, NLRP12, ZNG1F, TSPAN16, XKR4, CES4A, OR52N2, F2RL3, FOXS1, A1CF, AWAT2, CCDC178, HOXD1, ASGR2, HCN4, KISS1, CDKN2B, ALOX15B, TMEM244, CA7, TMEM52, CFB, OBP2B, KCNK3, INSL6, RGSL1, MYL11, MYL4, ZNF716, C11orf86, GJA4, FAM222A, CFAP184, CLDN6, STARD6, SYCE1, ZAP70, TEX38, FOLR2, VWA3B, GOLGA8T, GIMAP5, LILRB3, OR2F1, DPYS, TUBB8, C7, UROC1, AREG, KCNE5, OR1Q1, PRF1, CACNB2, MYH4, IP6K3, SEMA3D, KLK4, GABRR2, RORC, ARHGEF33, PIWIL2, STMN2, ENPEP, FGF1, SCN9A, TEKT3, C12orf42, ECT2L, NCMAP, ATP10B, SACK1E, GNA15, STAB2, DCAF5, SPATA32, VRTN, MRGPRX3, LRFN1, PKHD1L1, GPR45, GCSH, THSD7A, SPMIP9, NALF2, VWA3A, ACTL8, GLI1, ERICH6B, SLC24A4, GIMAP1, MPO, NUTM2B, SIGLEC14, CAPN9, PRDM12, PRDM14, SPATA45, S100A9, MATN4, RFTN2, KLF8, FSBP, MYL3, NUTM2F, OMP, TAS2R46, TRPM5, ANXA8L1, LIPI, HRH3, KCP, DKK2, PRDM7, CCDC78, LY9, CGB7, PROM2, FAM9C, ARAP2, FAM3D, ZBED2, PROZ, TCEAL5, TDRD6, SV2B, ART3, FAM151A, OSTN, DNAJC5G, C2orf78, PRSS57, SPIB, MAGEA12, GARIN2, CYP4F12, CXCL17, SPATC1, MYO18B, CSF1R, AQP10, IGSF5, PLCXD3, SPOCK3, CD180, PTPRC, GRM6, CNTF, HSD3B1, SYT6, CCDC177, P2RY8, GUCA1C, WBP2NL, CABP5, WNT7A, CYP2D6, ACSM1, SLC22A31, MLC1, GADL1, NUTM2G, GGT1, RP1L1, NPR3, TOP3B, CFAP210, BAAT, OR6F1, GPX5, COX6B2, MAL, GJD3, CASP14, ANGPT2, SGIP1, KCNA7, ACOT12, SPINK13, SCN10A, BCL2A1, LCK, SASH3, OTOF, DCST2, KCNC2, FBXO40, SERPINA10, PAX2, CRB2, UTS2R, CYP2A13, ACTRT3, GK3, HSD17B13, PNPLA1, CDHR1, OSGIN2, HACD4, RFPL2, RSPH14, SLC13A5, TMC3, SHD, OR52D1, AQP7, GAS1, CRACR2B, OR2A1, KRT13, PRELP, CDC42EP2, ACMSD, STAB1, LRRC10B, LHFPL1, GRIK4, SLC5A10, PDE6A, KCNK10, LRAT, LY96, OR8A1, IRF8, LMOD2, TCF23, CNR2, CELA2B, SLC13A1, ITIH5, MYLK2, RTN4RL2, PLA2G10, CCDC38, LST1, LRRC32, SLC5A2, CLDN9, FUT3, OLFM4, TRPC4, PROK1, WNT1, PTGDR2, C9orf152, CRYBB3, ST18, C9orf153, PRKCG, PTGER1, FSCN2, PRPH2, FAM171A2, CD163L1, GDPD3, ASB12, C1QTNF7, SIGLEC1, MRGPRF, PLSCR3, KRTAP5-1, CNTN3, SBK3, RXFP1, TMEFF1, CRLS1, CD200R1, ITIH6, SYNGR4, FAM153A, OPN5, CFAP99, SPDEF, DSCAML1, OR5A1, CLRN1, CSRNP3, OR1S2, LILRA6, SYNDIG1L, GIP, MEOX2, GSTM5, HES4, CFHR1, PIK3C2G, RHBDL1, TMEM238, CCR10, GALNTL6, CCK, TEX36, SLC9A3, ABHD14A-ACY1, LIPG, SAPCD1, VTCN1, ARHGEF10, BSND, RGS11, PTCHD4, PLXNB3, AGAP5, GRID2IP, FLRT1, SPDYE2, IGFN1, CARD16, VSX1, CHRNA4, TOX3, SPATA21, WNT6, PRAC2, KLF14, HTN1, ATP13A4, TAC1, CPNE6, WNT16, ARG1, TMPRSS11F, KCNK9, ERVV-2, DSG1, CTRB1, ALS2CL, MYRIP, TRIM17, GLTPD2, SLC25A47, MYH2, DYNLT4, RFX4, PRRT1, KCNJ3, OR8H1, AVPR2, BTBD17, SPATA18, CHRDL2, CHRNA1, HOXD12, KCNIP1, FOXN4, PLK5, GHRHR, EPCIP, OR52B6, CATSPERB, ALX3, CHST8, PSG6, MUC7, FGF14, SULT1C4, CYP3A43, DUOX1, A2ML1, RGS6, TIMP4, SPACA4, CHI3L1, SLC25A34, IL36R, SLC30A2, TNNI3K, SIT1, IFNL2, PDE5A, PDGFRA, ALDH8A1, NEK10, TCP10L, UTS2B, RNF112, GNMT, NELL1, PRSS56, MT1M, EBLN1, KRTCAP2, ABO, ITGB3, HRC, PDZD9, UPK1B, MYOT, FCRL4, ADORA2A, PSG8, CHST1, PRSS8, HAPLN1, SOX1, TRAT1, GLIPR1L1, SOX10, DAPP1, GOLGA8K, SCNN1D, ITGAL, KRT38, OSM, ISLR2, GP6, SLC8A3, CHRD, ARHGEF38, CDNF, ADAM18, TDRD10, FAM229A, CD36, LRRC39, TNNI1, MAGEA9, B3GALT2, DNAI7, LRRTM3, BTNL8, MSANTD1, TMEM125, LTA, C4B, SLC17A8, LRRC25, CXorf58, MATN1, ACAN, TMEM82, ACTBL2, CES5A, OR6C2, DRC11L, KDR, CDKL2, ANGPTL5, ADAM33, FAM131C, OR2G6, OPN1SW, AJAP1, NLGN4Y, GGN, P2RY6, MYH6, CRB3, GCK, LAMB4, OTOG, MYLK4, ROPN1, ISX, FAM180B, FAM133A, PAGE3, SLC30A10, GFI1B, P2RY2, IL1R2, PGAM4, SLC51B, MAPK15, UGT2A1, SLC5A5, AANAT, CACNG2, DYNLT2B, RGS5, RGS22, C4BPB, MYH7, TPH2, MISP, POLR2J2, ADCY8, INSL3, DCSTAMP, HHIP, ZAR1, CCL4, HRH2, PRSS33, TNNC1, ANXA10, FGF23, CNR1, ITGB6, PATE4, CNTN6, FOXD4L1, SLC46A2, PTPN22, CDH9, PXDNL, OR51E2, MT1G, HAO2, GLYATL2, ADGRF1
Column: 41419_2019_1946_MOESM1_ESM.xlsx-892_genes-UniqueID
Caption: We next analysed how ZNF52**1**  Supplemental Table 1-3

Genes (170): IL36R, KRT5, SLC30A2, CATSPERB, TAC1, UBASH3A, CNTF, CHI3L1, KRT14, ATP10B, AREG, GDPD3, KRT13, PAGE3, TMEM238, TCP10L, ABHD14A-ACY1, STAB1, UTS2B, GPR45, OR51M1, AGBL4, ERVV-2, FAM131C, TAS2R46, PRSS8, C7, AJAP1, LRCOL1, CAPN9, PSG6, FMO4, PDZD9, SETSIP, PLCXD3, PTCHD4, TNFRSF10C, TMPRSS3, CES4A, CDC42EP2, SULT1C4, MT1G, MLC1, BTNL8, SPMIP9, XKR4, ARG1, DPYS, CHST8, ADGRF1, PIK3R2, DEFB126, HSH2D, KCNK10, GDPD2, DACH2, CHST1, UTS2R, ADGRF5, TDRD6, FSCN2, DKK2, CNTN3, TUBB8, OR2A1, LMOD2, PRPH2, PIK3C2G, TDRD10, SLC30A10, POLR2J2, LY96, HCN4, GIMAP1, PAX2, FAM3D, GPRIN2, P2RY2, PRDM7, PIWIL2, ITGBL1, KCNE5, GJB7, GHRHR, UPK1B, NKPD1, PDE6A, A1CF, SCN10A, FLRT1, IL1R2, MSANTD1, RGSL1, MYRIP, ACKR1, PRSS57, MYH7, FABP2, KDR, CCL4, ATP13A4, ENPEP, CFAP99, GJD3, SCNN1D, ZAP70, ADORA2A, SLC13A1, RGS6, PLEKHD1, CHRNA1, GRM6, HTN1, OLFM4, CRLS1, LHFPL1, CELA2B, ARMC12, LRRC39, APOD, CABP5, LILRB3, OR6C2, MYO18B, CTSW, APCDD1, CHMP4A, PLXNB3, FAM229A, INSL6, CPZ, A2ML1, KRTAP5-1, CXorf58, MYLK4, VWA3A, LCK, PTGER1, LRRC32, GCK, CSF1R, PRELP, TNNI3K, MYOT, ACAN, SACK1E, PLSCR3, SLC5A5, SYNGR4, ANKRD53, PRSS56, CRYBB3, RFTN2, IGSF5, ANGPT2, SHD, C4B, CPA1, ALOX15B, OR52D1, TMC3, TCEAL5, TNNC1, OMG, CHRD, OR52E4, VWA3B, ALX3, ALDH8A1, CCDC177
Column: 41419_2019_1946_MOESM1_ESM.xlsx-234_genes-UniqueID_of_untitled
Caption: We next analysed how ZNF52**1**  Supplemental Table 1-3

Paper: PMC6763495
